Gene lists read by software from the paper's tables and supplementary files (Rummagene). Names were converted to human gene symbols, whatever the organism studied; row order is not kept.

Genes (229): ABCG1 ACKR3 ACSL1 ACTR3 ADCY3 ADGRL2 ADO AMMECR1L ANKRD11 ANKRD33B ANKRD37 ANKZF1 AP1S3 ARHGAP17 ARHGAP25 ARL6IP5 ARPC5L ASAP1 ASB13 ASF1A ATAD1 ATP13A3 BATF BCL6 BIRC3 BMP2K BNIP3 BRD2 BTG3 C11orf58 C12orf76 CAB39L CASP6 CBLB CBX6 CCNG2 CCNT2 CD24 CD38 CD58 CDC25C CENPN CHD1 CIITA CIRBP CREM CXXC4 CYP39A1 DDX21 DENND2D DENND4A DEPTOR DET1 DNAJB11 DNAJB4 DNAJC12 DUSP22 E2F7 EGLN1 EHD3 EI24 ELL2 FAM111A FAM167A FBLN5 FCGR2B FHOD3 FNBP1 FOXO1 FRZB FZD2 GABRB2 GASK1B GCSAM GIT2 GLCCI1 GLRX GPER1 GRPEL2 HAPSTR1 HBP1 HDDC3 HEY2 HILPDA HLA-DPA1 HLA-DQA1 HLA-DQB1 HMGCS1 HNRNPA2B1 HNRNPD HSD17B7 HSP90B1 HSPA5 HVCN1 ICAM1 ID1 ID4 IFIH1 IKZF2 IL7R IRF2BP2 IRF4 JADE1 KCNMB4 KCNN3 KDM3A KIF26B LBH LEF1 LPCAT1 MAFG METTL16 METTL21A MGARP MGAT4B MICAL2 MKI67 MME MREG MXI1 NAMPT NDUFC1 NEIL2 NEK6 NFKB2 NFKBIE NREP NUB1 NUP58 OSGEPL1 OXLD1 P4HA1 PAIP2B PATL1 PBXIP1 PCDH9 PCGF2 PDE4DIP PDLIM3 PEA15 PFKFB4 PIK3C2B PILRB PLAGL2 PLCXD1 PLEKHA8 PLXNA1 PMAIP1 PNPLA8 PNRC1 PRICKLE1 PRKACB PRRC2C PRTG PSMB9 PSPC1 PSRC1 PTPN18 QRSL1 RABGAP1 RASSF6 RBBP6 RBFOX2 RCCD1 RELB RGS16 RGS18 RHOH RILPL2 RMI2 RNF126 RPP25L RPS24 RSRP1 RUBCNL RUNX3 SALL2 SAMD13 SAMTOR SEC14L1 SIT1 SLA SLAMF6 SLC23A2 SLC25A32 SLC2A5 SMAD1 SOCS1 SOX2 SP140 SPAG1 SPIB ST3GAL5 STAT2 STK38 STX7 SYPL1 SYTL2 TACC1 TAF1D TAGAP TBC1D10C TET3 TFDP2 TFEB TLR10 TM7SF2 TM7SF3 TMEM187 TMT1A TNFAIP3 TNFRSF10A TNFSF4 TP53INP1 TRAF4 TRANK1 TRIB2 TRIM69 TRMT1L TSPAN11 TXLNA TXNIP UBR5 VNN2 WASF3 WHAMM ZBED8 ZC3H12A ZNF738
Column: 1478-811X-10-43-S18.xls-Tabelle1-Unnamed_1
Caption: Table S11, Additional file 16: Table S12, Additional file 17: Table S13, Additional file **18**  Additional file 18Table S14. Differentially expressed genes overlapping between BAFF and α-IgM stimulation  Click here for file

Genes (291): ABCG1 ACKR3 ACSL1 ADGRL2 AICDA ALDH9A1 ALKBH2 ANKRD33B ANKRD37 ANKZF1 APAF1 ARHGAP17 ARHGAP25 ARL8B ASB13 ASF1A ASXL3 ATAD1 ATF5 BACH2 BATF BCL2A1 BCL6 BCR BEST3 BIRC3 BMP2K BMP7 BMPR2 BNIP3 C3orf52 CAB39L CARMIL1 CBLB CBX6 CCNG2 CCNT2 CCR7 CD24 CD38 CD58 CD79B CDC25C CENPN CFL2 CHD1 CHST15 CIITA CIRBP CREM CTSB CXXC4 CYP39A1 CYP51A1 DAAM1 DCPH1 DDX21 DENND4A DEPTOR DIMT1 DNAJB4 DNAJC12 DTX4 DUSP22 EI24 EIF2AK4 ELAPOR2 ELL2 ELOVL6 ENTPD4 ETF1 FAM111A FAM117B FAM167A FAS FBLN5 FCGR2B FDFT1 FHOD3 FNBP1 FRZB FZD2 FZD3 GADD45A GASK1B GCSAM GEMIN7 GIT2 GLCCI1 GLRX GPER1 GPM6A GYPC HAPSTR1 HBP1 HILPDA HIVEP1 HLA-DMB HLA-DPA1 HLA-DQA1 HLA-DQB1 HLA-E HMGCR HMGCS1 HMMR HPCAL1 HSD17B7 HSP90B1 HSPA5 HVCN1 ICAM1 ID1 ID4 IFIH1 IGF2R IKZF2 IL2RG IL7R ING3 INSIG1 IRAK3 IRF2BP2 IRF2BPL IRF4 KANK2 KCNH2 KCNMB4 KCNN3 KDM3A KIF20A KLHL14 LAT2 LBH LEF1 LIMA1 LMO4 LPCAT1 MAP2K3 MBNL2 MCEE MDM2 METTL21A METTL3 MGARP MGAT4B MICAL2 MLLT3 MME MREG MRPL39 MTA3 MXD3 MXI1 MYBL1 MYO1C NADK2 NAMPT NDUFC1 NEIL2 NFKB2 NFKBIE NIP7 NLRC3 NREP NUP160 OSBPL10 P4HA1 PAIP2B PATL1 PAWR PBX4 PBXIP1 PCDH9 PCGF2 PCMTD1 PDE4DIP PDLIM3 PDZRN4 PEA15 PFKFB4 PIK3C2B PLCXD1 PLEK PLEKHA2 PLEKHA8 PLXNA1 PNPLA8 PNRC1 PPM1A PPP2R5A PRICKLE1 PRKACB PSPC1 PTGER4 PTPN18 PTPRE PYHIN1 RABGAP1 RASSF6 RBFOX2 RELB RFTN1 RGCC RGS18 RHBDD2 RHOH RILPL2 RNF126 RPS24 RRM2B RSRP1 RUBCNL RUNX3 SALL2 SAMD13 SAMSN1 SAMTOR SCAMP1 SEC14L1 SFT2D1 SGK1 SLAMF6 SLC15A4 SLC23A2 SLC25A32 SLC2A5 SLC35E2B SLC35E3 SLC41A1 SLC44A1 SLITRK5 SMAD1 SMAD6 SMAD9 SNX8 SOBP SOX11 SP110 SP140 SPAG1 SPC24 SQSTM1 ST3GAL5 STAT2 STK38 STXBP6 SUB1 SUSD3 SYNGR2 SYPL1 SYT11 SYTL2 TAF1D TAF5L TAGAP TAPT1 TASOR TBC1D10C TFDP2 TFEB TLE3 TLR10 TMBIM6 TMEM107 TMT1A TNFAIP3 TNFRSF18 TNFSF4 TNFSF8 TP53INP1 TRANK1 TRIB2 TSPAN11 TXNIP UBE2A UBR5 USP28 USP30 VASH2 VASP VNN2 VPREB3 WARS1 WASF3 WNT10A ZEB2 ZFAND4 ZNF385B ZNF638 ZNF652 ZNF738
Column: 1478-811X-10-43-S14.xls-Tabelle1-Unnamed_1
Caption: Table S7, Additional file 12: Table S8, Additional file 13: Table S9, Additional file **14**  Additional file 14Table S10. Differentially expressed genes overlapping between CD40L and α-IgM stimulation  Click here for file

Genes (99): ABHD6 APOL6 ARID5A ARID5B BANP BCL2L1 BCL3 CCDC88C CCNE2 CDC42EP3 CDC6 CIRBP CITED2 CXCR5 CYTH1 E2F1 E2F5 EIF2AK3 ELF3 EVI2B FKBP15 FZD5 GADD45B H3-3B HIF1A HIVEP1 HSPA8 ICAM1 IFI44 IFIH1 IFIT2 IFIT5 IL10 IL10RA IL16 IL7 ING3 INPP5F IRF1 IRF7 IRF9 ISG15 JMJD6 KBTBD2 KCTD7 KIAA0753 LEPROTL1 LRRC8B MANBA MAP3K8 MAST3 MBD4 MCL1 MLH3 MX1 NEDD9 NFKBIA NKTR PAFAH2 PIM1 PIM2 PLSCR1 POLG2 PRDM2 PSMD9 PTAFR RAB9A RIPK2 RIPOR2 ROCK2 RSAD2 SBNO2 SCO2 SGMS1 SLC1A4 SLC35A1 SLF2 SOCS1 STAT1 STAT3 TGIF1 THEMIS2 TNFAIP2 TNFAIP8 TRAF2 TRAFD1 TRIM21 TTC9 UBE2L6 UPF3A USP18 VAMP2 VEZF1 WEE1 YEATS2 YJU2 ZCCHC8 ZFC3H1 ZFY
Column: 1478-811X-10-43-S21.xlsx-Tabelle1-IL21
Caption: that are specifically affected only by one of the utilized stimuli (uniqueness) (Additional file **21**)  Additional file 21Table S16. Genes differentially expressed in response to only one specific stimulation (unique)  Click here for file

Genes (125): ABAT ABCA1 ABCA6 ABLIM1 ADD3 AIM2 ALCAM ANKRD36 ASXL1 ATF5 B4GALT2 BID BMP6 BTN2A2 CAV1 CD27 CD79A CD82 CFLAR CHL1 CHST2 CIITA CLN3 COL1A1 CSRNP2 CSTPP1 CTSH CYBB DDX19A DENND1B DEXI DGKA DMXL1 DNAJA1 DNAJA2 EIF4A3 ELL2 ELMO1 EPS15 GCHFR GNA15 GPATCH2 GPM6A GRINA HDGFL3 HLA-A HLA-DOA HLA-DPB1 HLA-G HLTF HSPA4L HYOU1 ICAM2 IFI16 IL6ST IQGAP2 KCNA3 KCNN4 KLHL24 KREMEN2 LANCL2 LOXL2 LSS MAN2B1 MAPRE2 MED13L MTCL1 MTMR4 NDUFV2 NEBL NEK3 NMRK1 NOTCH2 NUBP1 PASK PDCD4 PDE9A PEMT PIK3CD PIP5K1A PLAC8 PPP2R5C PPP3CA PSAP RAB27A RALB RASSF2 RELN RFX5 RGS10 RND1 RNF115 RPS6KA1 RRAS2 SCARB1 SEC14L1 SEL1L3 SERPINI1 SH3BP5 SHQ1 SLC25A46 SNTA1 SPIB SRSF2 STAT6 STX4 SURF2 SYNPO TAPBP TCF7 TELO2 TFCP2 TIAM1 TLR1 TPD52 TRIM26 TRIO TSR3 TWSG1 TXNDC5 UBE2A UNC119 USP9Y VAV2 ZEB1
Column: 1478-811X-10-43-S21.xlsx-Tabelle1-CD40

Genes (1090): AASDHPPT ABCB4 ABCD2 ABCF1 ABCG1 ABHD10 ABHD14A ABHD17B ABTB2 ACKR3 ACP5 ACSL1 ADAM19 ADAM8 ADCY3 ADCY7 ADIPOR2 AFF1 AGA AGGF1 AGO2 AGPAT2 AIP ALDH3A2 ALDH9A1 ALG13 ALG6 AMIGO2 AMPD3 ANKMY2 ANKRA2 ANKRD26 ANKRD46 ANXA2 AP3M2 AP5S1 AP5Z1 APBB1IP APBB2 APOBEC3B APOL2 APOL3 AQP3 ARF6 ARGLU1 ARHGEF12 ARHGEF18 ARHGEF3 ARHGEF7 ARID4A ARL2 ARL3 ARL4C ARL6IP5 ARL8B ARNT ARPC5L ASAP2 ASF1A ASNS ASPH ATF1 ATF3 ATF4 ATF6 ATP10D ATP13A3 ATP2B1 ATP2C1 ATP6V1E1 AUH AURKA AURKB AXIN1 B4GALT3 B4GALT5 B4GALT6 BACE2 BACH1 BACH2 BARD1 BASP1 BATF3 BBS10 BBX BCL11A BCL2 BCL7A BCL9 BCR BDH1 BHLHE40 BHLHE41 BIRC5 BLM BLZF1 BMPR1A BNIP2 BOLA1 BORA BPGM BRCA1 BRCC3 BRD2 BRD3 BRD8 BTBD7 BTG3 BTN3A1 BTN3A2 BTN3A3 BUB1 BUD31 BZW1 C11orf68 C21orf91 C2CD5 C3orf52 C5orf15 C6orf62 CAB39 CALU CAMSAP2 CANX CARD10 CARS1 CASD1 CASP6 CASP9 CBFA2T2 CBLB CBX6 CCDC59 CCDC6 CCDC85B CCDC93 CCL22 CCL4 CCNA1 CCNT2 CCR7 CD164 CD180 CD1A CD1C CD22 CD24 CD247 CD28 CD44 CD47 CD48 CD53 CD63 CD79B CD84 CD9 CDC20 CDC25B CDC25C CDC40 CDC42 CDCA3 CDIPT CDK2AP2 CDK7 CDKN1A CDKN1B CEACAM1 CEBPB CEBPG CELF1 CEMIP2 CENPA CENPI CENPN CEP192 CEP68 CEP76 CEPT1 CETN3 CFLAR CHAC1 CHD1 CHD4 CHMP2B CHMP7 CHPF2 CHSY1 CIAO3 CKAP2 CLCN3 CLCN6 CLEC2D CLGN CLIC4 CLINT1 CLMN CLTA CNNM3 CNOT8 CNR1 COBLL1 COL9A3 COQ8A COQ9 CPD CPEB1 CPOX CREB3L2 CREG1 CREM CRIM1 CRIPT CRK CROT CRTC3 CSGALNACT2 CSNK1D CSTA CSTB CTDSPL CTH CTSB CXXC1 CYFIP1 CYLD CYP20A1 CYP39A1 CYP51A1 CYTH2 DBT DCAF7 DCK DCPH1 DCUN1D4 DDHD2 DDX3Y DDX5 DENND2D DEPDC5 DERL2 DET1 DFFB DGCR2 DGKD DHCR7 DHODH DIMT1 DIPK1A DIXDC1 DLG3 DLL3 DMTF1 DNAJB12 DNAJB2 DNAJC3 DNAJC6 DNMBP DNMT3B DPAGT1 DRD1 DROSHA DSCC1 DSN1 DTWD1 DUS2 DUSP3 E2F2 E2F6 ECE1 EDEM1 EED EEIG1 EGLN1 EGR1 EGR3 EGR4 EHD3 EHMT2 EIF1 EIF2S1 EIF2S2 EIF4EBP1 ELOVL2 ELOVL6 ELP4 EMP3 ENOX2 ENTPD4 ENTR1 EPN2 EPS8L2 ERBIN ERC1 ERCC4 ERCC5 ERMP1 ERP44 ESF1 ESR2 ETF1 ETS1 ETV6 EXD2 FAF2 FAM216A FAM3C FANCG FARSA FASTK FASTKD1 FBXO11 FBXW11 FCHSD2 FCMR FGD6 FGF9 FILIP1L FLAD1 FLI1 FNDC3A FOS FOXJ2 FOXO1 FPGT FRAT1 FRAT2 FRZB FZD2 FZD3 GABPB1 GALNT14 GALNT2 GALNT7 GALR2 GCC1 GCH1 GDE1 GDI2 GEM GEMIN6 GET1 GFI1 GFOD1 GGA2 GIT2 GLA GLG1 GLRX GLT8D1 GM2A GMCL1 GMDS GMEB1 GMEB2 GNA11 GNB5 GNL1 GOLPH3L GORASP1 GOSR1 GOT1 GPD1L GPR137B GPR183 GPR65 GPSM2 GPX4 GSDME GTF2H1 GTF2I H3-3B HAGH HARS2 HCAR3 HEATR6 HEBP1 HECA HES1 HEXB HIVEP2 HIVEP3 HMGCL HMGCR HMGCS1 HMGN4 HMGXB3 HMMR HNRNPA1 HOMER1 HPCAL1 HPS4 HSD17B12 HSD17B6 HSD17B7 HSP90B1 HSPA13 HSPA5 HSPA9 HSPH1 ICOSLG ID2 IDH1 IDI1 IFI30 IFNGR1 IFNGR2 IFRD1 IFT38 IGF2R IKZF1 IL27RA IL2RB IL32 IMP3 IMP4 ING4 INHBE INPP5A INSIG1 IPO13 IQSEC1 IRAG2 IRAK3 IRF3 IRS2 ITPKB ITPRID2 ITSN1 ITSN2 IVNS1ABP JAG2 JAKMIP2 JMJD1C JOSD1 JUND KANK1 KANSL1L KAT2B KAT6B KBTBD11 KCNH2 KCNJ1 KCTD20 KDM4B KDM5D KDM6B KDM7A KHK KHNYN KIAA0232 KIAA0930 KIF15 KIF18A KIF20A KIF22 KIF3C KIFBP KLF10 KLF6 KLHL18 KLRC4 KMO KNTC1 LAMP1 LAMTOR3 LANCL1 LAPTM5 LASP1 LBH LBR LCT LDAH LDLRAD4 LDLRAP1 LEF1 LGALS8 LGMN LIAS LINS1 LIPE LIPT1 LITAF LMCD1 LMO4 LPAR2 LPCAT1 LPCAT3 LPCAT4 LPIN1 LPXN LRCH3 LRRC20 LRRC47 LRRK1 LSM2 LSR LTA LTB LXN LY75 LYL1 LYST LZTS1 M6PR MAFF MAFG MAGEF1 MAK16 MAN1B1 MANF MAP1LC3B MAP1S MAP2K3 MAP2K6 MAP3K5 MAP4K3 MAPK14 MAPK1IP1L MAPKBP1 MARCHF8 MARCKS MARF1 MAST2 MAT2B MBNL2 MCAM MCM3AP MCTP2 MDFIC MDM2 MEAK7 MED20 MED21 MEF2A MEF2D MEIS2 MEN1 MFHAS1 MFN1 MGAT4B MIA3 MIOS MKKS MME MNS1 MON2 MORC2 MOSPD1 MPG MPPE1 MPZL1 MREG MRNIP MRPL16 MRPL18 MRPL35 MRPS34 MRTFB MSH6 MSL3 MSMO1 MSRB1 MTHFD2 MTMR14 MTMR6 MXD3 MYB MYC MYDGF MYO1C MYO5C NAB1 NAB2 NACC2 NADK NAMPT NARS1 NARS2 NBR1 NCKAP1 NCOR2 NDC80 NDE1 NDST2 NECAB3 NEK2 NEMP1 NEU1 NFATC1 NFE2L1 NFE2L2 NFKB1 NFKBIB NFS1 NFYA NHERF1 NINJ1 NIPA2 NIPAL3 NOTCH4 NPC1 NPIPB3 NPRL2 NR1H3 NR2F6 NR4A1 NR4A3 NREP NTHL1 NUDT11 NUDT6 NUP160 OARD1 OGG1 OIP5 OPTN ORAI3 ORC2 ORC4 OSBPL10 OSBPL11 OSBPL2 OSBPL3 OSGEPL1 OSTM1 OXLD1 OXSM P2RX5 PAAF1 PACSIN2 PAGR1 PAK1 PALM2AKAP2 PALS1 PAPOLG PAQR4 PARP16 PARP2 PARP4 PARP8 PATZ1 PBK PCDH9 PCGF1 PCK2 PCTP PCYOX1L PDE3B PDE4DIP PDE8A PDK2 PDLIM2 PDP1 PDSS2 PDXDC1 PDZD2 PDZRN3 PER2 PEX11B PGRMC2 PHACTR1 PHF1 PHF21A PHLDA1 PHLPP1 PHLPP2 PI4K2A PIGF PIK3R1 PIK3R3 PIP4K2A PIP4K2B PITPNA PITPNB PITX1 PKIA PKP4 PLAGL2 PLEKHA2 PLEKHF2 PLK1 PLK3 PLOD1 PLP2 PLS1 PLXNA1 PLXNC1 PML PMM2 PMS1 PNMA8A PNRC1 PODXL POLL POLR2D POLR3G POMP POU2F1 PPAN PPAT PPIL2 PPM1B PPM1E PPME1 PPP1R15A PPP1R16B PPP3CC PRC1 PREB PRIM1 PRKCQ PRKD2 PRKD3 PRMT2IP PRNP PRPSAP1 PRR3 PRR7 PRRC1 PRUNE1 PSAT1 PSEN1 PSIP1 PSMD12 PSME4 PSPH PSRC1 PTBP1 PTGS1 PTPN12 PTPN18 PTPN22 PTPN6 PTPN7 PTPRCAP PTTG1IP PURA PUS7L PVRIG PXMP4 PYGO1 PYROXD1 QRSL1 R3HCC1L RAB21 RAB35 RAB3GAP2 RAB8B RABGAP1 RABGAP1L RAC2 RACK1 RAD17 RAD54L RAG2 RALBP1 RAP2C RAPGEF5 RARA RASAL1 RASSF7 RBCK1 RBFOX2 RBM12B RBM15 RBM22 RBM38 RBM4B REEP5 REPIN1 RERE RESF1 RETREG3 RFC1 RFC3 RFTN1 RGS1 RGS2 RHBDF2 RHEB RHOBTB2 RHOF RHOG RHOQ RHOT1 RIDA RIN2 RIOX2 RITA1 RMI1 RNF121 RNF34 RNF41 RNF8 RNGTT RNMT RPGRIP1L RPL23 RPS6KA5 RRAD RRAGC RRAGD RRP15 RSAD1 RSL1D1 RSL24D1 RUBCNL RUNX1 RWDD2B SAC3D1 SACM1L SAP30 SAP30BP SAR1A SAT1 SAXO6 SC5D SCAMP1 SDCBP SDF2L1 SEC24D SEMA4D SENP5 SENP7 SEPHS1 SEPTIN9 SERPINB9 SERTAD2 SET SETD2 SETX SFPQ SGPP1 SGSH SH2B2 SH2B3 SH2D2A SH2D3A SH3GL1 SH3TC1 SIAH2 SIRPA SKP2 SLA SLAMF1 SLAMF7 SLC12A2 SLC15A3 SLC16A6 SLC1A5 SLC20A1 SLC23A2 SLC24A1 SLC25A11 SLC25A12 SLC25A32 SLC25A36 SLC25A44 SLC26A2 SLC29A3 SLC2A1 SLC2A3 SLC2A5 SLC36A1 SLC38A1 SLC38A10 SLC38A2 SLC39A8 SLC3A2 SLC43A3 SLC48A1 SLC7A1 SLC7A11 SLC7A5 SLC8B1 SMAP1 SMARCA2 SMARCAL1 SMG5 SMIM8 SNAPC3 SNRPA1 SNX10 SNX27 SNX5 SOBP SOX11 SOX12 SOX4 SP110 SPAG1 SPAST SPATA2L SPATA7 SPATS2 SPECC1L SPG7 SPTLC2 SQLE SQSTM1 SRBD1 SREBF1 SRF SRPRB SRRD SRSF4 SRSF6 SSBP2 SSH1 SSX2IP ST3GAL1 ST3GAL2 ST3GAL5 ST3GAL6 ST6GAL1 ST6GALNAC4 ST8SIA4 STK10 STK3 STK38 STK38L STRADA STS STX7 SUB1 SWAP70 SYNGR3 SYNJ2BP SYNRG SYPL1 SYT11 SYTL2 TACC1 TACC3 TAF12 TAF1D TAF9B TARS1 TARS2 TASL TASOR TBC1D31 TCAF1 TCFL5 TCL1A TEC TEDC2 TENT5C TES TESK1 TEX264 TFDP2 TFE3 TFEB TFEC TGFB1 THEM6 TIA1 TIMM44 TJP2 TLCD3A TLE3 TM6SF1 TM7SF2 TM7SF3 TMBIM1 TMBIM6 TMEM131L TMEM187 TMEM222 TMEM260 TMEM267 TMEM268 TMEM97 TNF TNFRSF10B TNFRSF12A TNFRSF14 TNFRSF21 TNIP2 TNPO1 TNS3 TOR1B TOR3A TOR4A TOX TP63 TRAF1 TRAF5 TRAK1 TRAPPC12 TREX1 TRIB1 TRIB3 TRIM14 TRMT1L TRMT2A TRMT61B TROAP TRPC6 TSC22D3 TSG101 TSPYL4 TTC17 TTI2 TUBB2A TUBD1 TUBG1 TXLNA UAP1L1 UBAP2 UBE2G1 UBE2O UBL3 UBL4A UBR2 UGCG UGP2 UGT8 UPP1 USP12 USP16 USP21 USP33 UTP25 UTY VAMP4 VASP VAV3 VEGFA VIPAS39 VKORC1 VNN2 VPS26A VPS37B VPS52 WARS1 WDR19 WDR26 WDR73 WDR91 WFS1 WIPF1 WSB1 WSB2 XPO1 XRCC1 YAF2 YARS1 ZBED5 ZBTB1 ZBTB18 ZBTB20 ZBTB38 ZBTB43 ZBTB48 ZC3H14 ZEB2 ZFP36 ZFP36L1 ZFP36L2 ZFP69B ZHX2 ZKSCAN3 ZKSCAN4 ZMIZ1 ZMYM1 ZMYM2 ZMYM3 ZMYND8 ZNF107 ZNF165 ZNF174 ZNF202 ZNF215 ZNF263 ZNF318 ZNF335 ZNF394 ZNF516 ZNF532 ZNF557 ZNF589 ZNF638 ZNF652 ZNF688 ZNF692 ZNF804A
Column: 1478-811X-10-43-S21.xlsx-Tabelle1-anti-IgM

Genes (34): ACAT2 ALDOC BCKDHB CIZ1 DAZAP1 EIF5B ELAPOR1 FKBP14 LIG1 LRP8 LUC7L3 MAP4 MTDH NAA16 NCOR2 NLGN4X ORC6 PCLAF PHTF2 PLCB1 PRPF3 PTPRO RAPGEF1 REXO4 RSRP1 SAFB2 SEC24A SRRM1 SRRT TAF1A TCOF1 TIMM50 WBP4 YPEL5
Column: 1478-811X-10-43-S21.xlsx-Tabelle1-BAFF

Genes (618): ABCA1 ABCF2 ABCG1 ABLIM1 ABRAXAS1 ACKR3 ACSL1 ACTR3 ADA2 ADD3 ADGRL2 AIDA AIM2 AIRIM AK2 AK3 AK4 AKAP1 ALDOC ANK1 ANKRD12 ANKRD33B ANKRD37 ANKZF1 ANXA11 ANXA7 ARHGAP15 ARHGAP17 ARHGAP25 ARHGDIA ARHGEF28 ARLN ARRDC3 ASAP1 ASB13 ASF1A ATAD1 ATF5 ATM ATP1A1 BAG5 BATF BBOX1 BCAT1 BCL2L11 BCL6 BCLAF1 BIRC3 BMP2K BNIP3 BNIP3L BRD7 C14orf132 C16orf54 C6orf136 CAB39L CACUL1 CALR CAPSL CARM1 CBLB CBX6 CCAR1 CCDC28B CCDC86 CCNDBP1 CCNG2 CCNT2 CCT6B CD180 CD19 CD24 CD27 CD38 CD58 CD83 CD86 CDC25A CDC25C CDKN2C CENPN CENPV CEP170B CERK CFLAR CHD1 CHD9 CHL1 CHMP1B CIITA CIRBP CIZ1 CLEC2B CLPX CLTC CNN2 COG4 COL1A1 CORO1B COX11 CREB3L4 CREBZF CREM CSF2RB CUL4B CUX2 CXXC4 CYBB CYP39A1 CYTIP DARS1 DDIT4 DDX17 DDX19A DDX21 DDX51 DENND4A DEPTOR DGKA DLG2 DNAAF5 DNAJA2 DNAJB1 DNAJB4 DNAJC12 DOCK10 DRC10 DUSP10 DUSP22 EDEM1 EDRF1 EEA1 EFCAB12 EFNA3 EGR1 EHD3 EI24 EIF1AX EIF3J EIF4A2 EIF4E EIF4G1 EIF5B ELF1 ELL2 EMB ENC1 ENPP3 EPB41L4B EPS15 ERGIC1 ESF1 ESRRA ETHE1 EVI2A EVI2B FAM111A FAM111B FAM162A FAM167A FAR2 FASN FBLN5 FBRSL1 FBXO16 FCGR2B FCGR2C FCRL3 FDXR FHOD3 FLVCR1 FNBP1 FRZB FUBP1 FZD2 GASK1B GATAD2A GATD3 GCHFR GCSAM GIT2 GLB1L2 GLCCI1 GLIPR1 GLRX GLTP GNG7 GNGT2 GNL2 GPANK1 GPATCH4 GPER1 GPR18 GRN GTPBP3 GTPBP4 H1-10 H2AC6 HAPSTR1 HBP1 HHEX HILPDA HIP1 HLA-A HLA-B HLA-C HLA-DOA HLA-DOB HLA-DPA1 HLA-DPB1 HLA-DQA1 HLA-DQB1 HLA-DRA HLA-F HLA-G HMCES HSD17B7 HSP90B1 HSPA5 HVCN1 ICAM1 ICAM2 ID1 ID2 ID3 ID4 IER3 IER5 IFIH1 IFIT2 IFITM1 IFITM2 IGLL1 IKZF2 IL16 IL6ST IL7R ILF3 INPP5D INTS8 IPO4 IRAK1 IRF2BP2 IRF4 IRF8 ISG20 ISG20L2 JADE1 KANK1 KBTBD6 KCNJ1 KCNMB4 KCNN3 KCNQ5 KDM3A KHSRP KIAA0040 KLF13 KLHL24 KLHL42 KLRC3 KLRC4 KLRK1 KMO KMT5A KPNA1 KPNA4 KPNB1 KYAT1 KYAT3 LARP1 LARP4 LBH LEF1 LETMD1 LIMK1 LMNB1 LMNB2 LPAR5 LPCAT1 LRFN4 LRP4 LRP8 LRRC32 LRRC58 LRRFIP1 LSG1 LSS LTA4H LTAP1 LUC7L LUC7L2 LUC7L3 LXN LY9 LYAR MAN1A1 MAN2A1 MAP2K6 MAP3K14 MAPRE2 MBNL3 MCM4 MCM9 MCOLN2 METTL16 METTL18 METTL21A METTL23 MGARP MGAT4B MGST3 MICAL2 MIS18A MLLT11 MME MOB3A MREG MRPL50 MSRB2 MT1X MTCL1 MTCL2 MXI1 MYBBP1A MYH9 MYLIP NAA25 NAF1 NAMPT NAPG NARF NATD1 NBAS NBR1 NCOR2 NDUFB5 NEBL NECAB3 NEIL2 NFATC1 NFATC2 NFKB2 NFKBIE NLRP11 NMRK1 NOL6 NOL7 NOLC1 NOP2 NR3C1 NREP NRN1 NSF NSMCE1 NUCKS1 NUFIP1 NUP50 OAS1 OLFML2A P4HA1 PA2G4 PAIP2 PAIP2B PAK1IP1 PAPSS1 PATL1 PAX5 PBX2 PBXIP1 PCBP2 PCDH9 PCED1B PCGF2 PCLAF PDCD4 PDE4DIP PDIA5 PDK3 PDLIM3 PEA15 PECAM1 PELI2 PEMT PFKFB3 PFKFB4 PHF20 PHGDH PHKB PIGW PIK3AP1 PIK3C2B PLAC8 PLCB1 PLCG2 PLCXD1 PLD4 PLEKHA8 PLEKHO1 PLXNA1 PNOC PNPLA8 PNRC1 POFUT4 POLB POLD4 POLR1B POU2F1 PPIF PPP1R9B PPP2R5C PPTC7 PRELID3B PRICKLE1 PRKACB PRKCE PRKCH PRMT3 PRP4K PSAP PSMC3IP PSMD12 PSPC1 PTAFR PTBP1 PTPN1 PTPN18 PTPRC PTPRO PUS7 PWP2 PYCARD QKI RAB5C RABAC1 RABEP1 RABGAP1 RABL6 RAC1 RALB RALGPS2 RAP1GDS1 RAPGEF1 RASSF5 RASSF6 RBBP4 RBFOX2 RBIS RBM25 RBM3 RBM47 RBM8A RDM1 RELB RFX5 RGS1 RGS13 RGS18 RGS3 RHBDD1 RHOH RILPL2 RLF RNASET2 RNF126 RNFT1 RNGTT RP9 RPL31 RPL37 RPS21 RPS24 RPS6KA1 RRAS2 RSRP1 RUBCNL RUNX3 SALL2 SAMD13 SAMTOR SATB1 SCAF11 SCARB1 SDAD1 SEC14L1 SEL1L3 SERHL2 SERTAD4 SET SETD5 SEZ6L SF1 SFMBT2 SKP2 SLAIN2 SLAMF6 SLC16A3 SLC23A2 SLC25A32 SLC29A1 SLC2A11 SLC2A5 SLC35E1 SLC44A1 SMAD1 SMAD3 SMAP1 SMIM20 SNTA1 SORBS1 SP140 SPAG1 SPATA13 SPG11 SPINK2 SPTLC2 SRP72 SRRM1 SRRT ST3GAL5 STAP1 STAT2 STAU1 STAU2 STK38 STRBP STXBP6 STYXL1 SYNCRIP SYPL1 SYTL1 SYTL2 TAF1A TAF1D TAGAP TANK TAPBP TBC1D10C TBC1D24 TBCK TBL1X TCERG1 TENT5C TES TESC TFDP1 TFDP2 TFEB TIMP2 TLR1 TLR10 TLR4 TLR7 TMEM107 TMEM259 TMEM71 TMT1A TNFAIP3 TNFSF4 TNRC6A TOMM40 TOP1MT TP53INP1 TPD52 TRAM2 TRANK1 TRAPPC2 TRIB2 TRIM22 TRMT6 TRPC6 TSC22D3 TSNAX TSPAN11 TSPAN31 TSR3 TUBGCP3 TUBGCP5 TXNIP TYK2 UBAP2L UBE2H UBQLN1 UBR5 UBTF UNKL UPF1 USP36 UTP15 VAV2 VEGFA VGLL4 VLDLR VNN2 VPS8 VWA8 WASF3 WDR1 WDR43 WDR5 WDR54 WNT5A WNT5B YPEL1 YPEL3 YPEL5 ZBTB21 ZBTB24 ZEB1 ZFHX3 ZNF296 ZNF385C ZNF395 ZNF493 ZNF654 ZNF711 ZNF738 ZNF766
Column: 1478-811X-10-43-S16.xls-Tabelle1-Unnamed_1
Caption: Table S9, Additional file 14: Table S10, Additional file 15: Table S11, Additional file **16**  Additional file 16Table S12. Differentially expressed genes overlapping between CD40L and BAFF stimulation  Click here for file

Genes (57): AXIN1 BCL11A BCL2 BCL2A1 BCL2L1 BCL2L11 BCL6 BCL9 BCOR CCR7 CD1C CD58 CD86 CFLAR CIITA CXCL10 CXCR5 DUSP10 DUSP2 DUSP22 DVL1 FAS FLI1 FRAT1 FRAT2 FRZB FZD2 FZD3 FZD6 GCSAM HLA-B HLA-C HLA-DPA1 HLA-DQA1 HLA-DQB1 HLA-E ICAM1 ID1 ID2 ID3 ID4 IRF4 LEF1 LMO2 LY9 MCL1 PRDM1 PYGO1 RAG2 RGS1 SLAMF1 SLAMF6 SLAMF7 TCF7 TLE3 WNT3 WNT5B
Column: 1478-811X-10-43.nxml--Gene_symbol
Caption: to the gene expression changes described above [20,21]. The genes were summarized in Table **3**  Most prominent altered genes afterin vitrointerventions of human transformed germinal centre B cells investigated in gene expression profiles of primary samples of aggressive Non-Hodgkin LymphomaGene symbolsID1RGS18*C3orf37DDIT4ID3METTL7ACAB39L*TXNIPBNIP3ID4CCNG2PFKFB4*KDM3AHILPDA*FAM167A*PTPRCSTAT2*SAMD13*ENPP3*SMAD1*P4HA1VEGFAKLRC3GPERZNF385B*TP53INP1*UBE2H*TRIM22PIK3C2BSTAP1BNIP3LMYBL1GPM6AANKRD37*SPG11NARFABCA1SEC14L1IL7RH1FXASF1AGLCCI1*EVI2AVGLL4PRKACBLRP4PLCXD1CLEC2BLOC440864*SLC44A1*TSPAN11*BTN2A2NFKBIEHLA-CLSSFDXRKLHDC5*HLA-BCCDC28BHLA-DMBCUX2DUSP22*RPS6KA1HLA-DOA*SYNCRIPZNF385C*DENND4APDLIM3*FYTTD1*ELL2*HLA-EIRF2BP2*DNAJB1IGLL1TFDP1*PSPC1*ANKRD33B*CREBZFIRF4C8orf12*FNBP1ANXA7MT1XBATFCALRHLA-DQA1*OLFML2AUMODL1*HLA-DQB1IKBKENEIL2*RILPL2*MAN1A1CREMHLA-DPA1ACTR3*CD58LINC00158*IFIT3*

Genes (70): ALDOC BBOX1 BIRC3 BNIP3 BNIP3L CCDC28B CCNG2 CD24 CD58 CD83 CIZ1 CLEC2B CSF2RB DDX21 DENND4A DNAJB1 EIF5B EVI2A FNBP1 GPER1 GPR18 HBP1 HILPDA HLA-B HLA-C HLA-DQA1 HLA-DQB1 HMCES HSP90B1 ICAM1 ID1 ID2 ID3 ID4 IGLL1 ILF3 KPNB1 LRP8 LRRFIP1 MAN1A1 MT1X MTCL1 MYBBP1A NAA16 NCOR2 NFKB2 NFKBIE OLFML2A P4HA1 PEA15 PHACTR4 PLCB1 PNOC POLD4 PSMD12 RBBP6 RSRP1 RUNX3 SLC23A2 SRRM1 SRRT TAF1D TAPBP TCOF1 TESC TLR1 TOMM40 TRIM22 TXNIP YPEL5
Column: 1478-811X-10-43.nxml--BAFF

Genes (71): AICDA ALCAM ANXA7 ARHGAP17 BATF BIRC3 BMP7 BNIP3 BTG2 BTN2A2 CAB39L CCDC28B CCNG2 CD58 CD83 CFLAR CIITA CLEC2B CLIP2 CTSH CUX2 DENND4A DEPTOR DOCK10 DUSP22 FAS FDXR FNBP1 GPER1 GPM6A HLA-B HLA-DMB HLA-DPA1 HLA-DQA1 HLA-DQB1 HLA-E HLA-F HMCES ICAM1 ID1 ID3 ID4 IFIH1 IGLL1 IKBKE IRF8 LAT2 LOXL2 MAN1A1 NFKB2 NFKBIE OLFML2A PCDH9 PDZRN4 PIK3CD PLEK PLEKHO1 PRKACB PTPRC RASSF2 RFX5 RPS6KA1 RUNX3 SATB1 SYNGR2 TAP1 TESC TLR1 TMT1A VEGFA WNT5A
Column: 1478-811X-10-43.nxml--CD40L

Genes (72): APOBEC3B ARAP2 ARHGAP25 ARL4C ATF3 BCL2 BCL2A1 BCL6 BHLHE40 BMP7 CCR7 CD1C CD58 CD69 CD83 CDKN1A CTH CYP26A1 DDIT3 DENND4A DNAJB4 DUSP10 DUSP2 DUSP5 EEIG1 EGR2 FCMR GPR18 HERPUD1 HLA-DQB1 HSPA5 ID1 ID4 IER2 IFRD1 JUND KIF20A KLF10 LTA MAP2K3 MDFIC MLLT3 NAB2 NCKAP1 NFKB1 NFKBIE PCDH9 PHACTR1 PHLDA1 PLEK PPP1R15A PTGER4 RGCC RGS1 RGS16 RHOH SGK1 SIAH2 SLC30A1 SLC3A2 SLC7A11 SMAD1 SOX4 SQSTM1 TASOR2 TNF TNFAIP3 TOR3A TRIB3 TSC22D3 UPP1 ZFP36L1
Column: 1478-811X-10-43.nxml--anti-IgM

Genes (76): BATF BCL2A1 BCL2L1 BCL3 BCL6 BICD2 BIRC3 CCNG2 CD40 CD69 CD83 CXCL10 CXCR5 CYTIP DDIT4 DNAJB4 DUSP10 DUSP2 EGR2 FAS GADD45A GADD45B HIF1A ICAM1 ID1 ID3 IER2 IER5 IFIT1 IFIT5 IFITM1 IL2RA IL7 IL7R IRF1 IRF4 IRF9 JUNB KHDC4 KIF26B LRRC32 MAP3K8 MARCKS MCL1 MMD MX1 NEDD9 NFKBIA NFKBIE NUDT4 PCDH9 PIM2 PLEK PRDM2 PTGER4 RAB11FIP1 RAB30 RELB RGCC RGS16 SAMSN1 SGK1 SLC30A1 SNX11 SOCS1 SRSF5 STAT1 TAP1 TLR7 TNFAIP3 TRIM8 TXNIP USP18 VEGFA ZC3H12A ZFP36L1
Column: 1478-811X-10-43.nxml--IL21

Genes (64): ABCA1 ANXA7 ASF1A BATF BNIP3 BNIP3L BTN2A2 CALR CCDC28B CCNG2 CD58 CLEC2B CREBZF CREM CUX2 DDIT4 DENND4A DNAJB1 EVI2A FDXR FNBP1 GPER1 GPM6A H1-10 HLA-B HLA-C HLA-DMB HLA-DPA1 HLA-DQA1 HLA-DQB1 HLA-E HMCES ID1 ID3 ID4 IGLL1 IKBKE IL7R IRF4 KDM3A KLRC3 LRP4 LSS MAN1A1 MT1X MYBL1 NARF NFKBIE OLFML2A P4HA1 PIK3C2B PLCXD1 PRKACB PTPRC RPS6KA1 SEC14L1 SPG11 STAP1 SYNCRIP TMT1A TRIM22 TXNIP VEGFA VGLL4
Column: 1478-811X-10-43.nxml--LPS

Genes (19): BCL6 BCL9 CCR7 CD58 CXCL10 DUSP10 DUSP2 DUSP22 DUSP5 EGR2 ICAM1 ID1 ID3 IRF4 LY9 PYGO1 RGS1 SGK1 SLAMF6
Column: 1478-811X-10-43-S26.docx-0-Gene
Caption: Real-Time PCR System (Applied Biosystems) (additional details for used primers within the Additional file **26**)  Additional file 26Table S17. Utilized Oligonucleotides  Click here for file

Genes (196): ABCF2 ACSL3 ADA2 ADD3 ANKRD37 ANKZF1 ANXA11 ANXA7 ARFIP2 ARHGAP25 ASF1A ATM BATF BLK BNIP3 BNIP3L BTN2A2 BTNL9 CAB39L CCDC28B CCNG2 CD58 CD79A CD86 CDC42 CHL1 CNN2 CR2 CREB3L4 CREM CUX2 CXXC4 CYTIP DDIT4 DENND4A DENND5B DEPTOR DUSP22 ELAPOR2 ELL2 ENPP3 EVI2A FAM111A FAM167A FAR2 FBLN5 FBXO15 FDFT1 FDXR FGD3 FHOD3 FNBP1 FUCA1 FYTTD1 GASK1B GLCCI1 GLIPR1 GLYATL2 GNAZ GTPBP3 H1-10 H2AC6 HILPDA HIP1R HLA-B HLA-C HLA-DOA HLA-DOB HLA-DPA1 HLA-DQA1 HLA-DQB1 HLA-E HLA-F HLA-G HMCES HSP90B1 ICAM1 ID1 ID3 ID4 IFI16 IFI44 IFIT1 IFIT3 IFITM1 IGLL1 IKBKE IL6ST IRF4 IRF8 JAK2 KANK2 KCNN3 KDM3A KIAA0586 KIZ KLHL42 KLRC2 KLRC3 KYAT1 LMBR1 LOXL2 LRP4 LSS LY9 MAN1A1 MCOLN2 MGARP MICAL2 MOB3A MT1X MXI1 MYBL1 NAPG NARF NBEA NBR1 NEIL2 NFKBIE NUDT4 OGA OLFML2A P4HA1 PAIP2B PAPSS1 PBXIP1 PDIA5 PDLIM3 PDZRN4 PECAM1 PFKFB3 PFKFB4 PIK3C2B PLCG2 PLCXD1 PLEKHA8 PNMA6A PNOC PNPLA8 POLD4 PPP2R5A PRKACB PSPC1 PTP4A3 PTPRC RABGEF1 RALB RASSF6 RBIS RGS18 RILPL2 RMI2 SAMD13 SATB1 SEC14L1 SERTAD4 SIPA1L1 SLC39A11 SLC44A1 SMAD1 SP140 SPG11 SRSF2 STAP1 STAT2 STRBP STXBP6 SUSD3 SYNCRIP TAF5L TBL1X TESC TFDP1 TLE3 TMT1A TNFRSF18 TNFSF4 TP53INP1 TPD52 TRANK1 TRIM22 TRUB1 TSPAN11 TTC13 TXNIP UBE2H UBR5 UMODL1 VEGFA VGLL4 VWA8 WASF3 YPEL1 YPEL3 ZNF385B ZNF385C
Column: 1478-811X-10-43-S6.xls-Tabelle1-GenSymbols
Caption: Table S2, Additional file 4: Table S3, Additional file 5: Table S4, Additional file **6**  Additional file 6Table S5. Genes affected by LPS treatment  Click here for file

Genes (777): ABAT ABCA1 ABCA6 ABCF2 ABCG1 ABHD11 ABLIM1 ACACB ACKR3 ACSL1 ACSL3 ADA2 ADAM17 ADD3 ADGRL2 ADPRH AGFG1 AGPAT3 AICDA AIM2 ALCAM ALDH1B1 ALDOC ANKRD12 ANKRD36 ANKRD37 ANKRD6 ANKZF1 ANXA11 ANXA7 APAF1 ARFGAP3 ARFIP2 ARHGAP15 ARHGAP17 ARHGAP25 ARHGAP31 ARLN ASAP1 ASB13 ASF1A ASPM ASXL1 ASXL3 ATF5 ATM ATXN1 B4GALT2 BACC1 BACH2 BATF BBOX1 BCAR3 BCAS4 BCAT1 BCL6 BEST3 BICDL1 BID BIRC3 BLK BMP2K BMP6 BMP7 BNIP3 BNIP3L BTG2 BTK BTN2A2 BTNL9 C16orf54 C4orf33 CA11 CAB39L CABLES1 CAMKK2 CAMSAP3 CARMIL1 CAV1 CCDC28B CCDC85C CCL17 CCL5 CCNG2 CCNQ CD160 CD22 CD24 CD27 CD38 CD47 CD58 CD70 CD79A CD79B CD82 CD83 CD86 CDKN2C CENPV CEP152 CFDP1 CFLAR CHD9 CHL1 CHMP4B CHRNA6 CHST12 CHST2 CIBAR1 CIITA CILK1 CISD3 CIZ1 CLEC2B CLIP2 CLN3 CLN6 CNN2 CNNM2 CNOT12 CNPY3 COG4 COL1A1 COL9A3 CORT COX15 CPEB1 CR2 CREB3L4 CREB5 CREBZF CREM CSF2RB CSRNP2 CSTPP1 CTSH CTSO CUX2 CXCL10 CXXC4 CYBB CYC1 CYLD CYP39A1 CYP51A1 CYTIP DAAM1 DAPP1 DBNDD2 DDHD2 DDX19A DDX21 DDX51 DELE1 DENND1B DENND4A DENND5B DEPTOR DEXI DGAT2 DGKA DHCR7 DIMT1 DIP2C DMXL1 DNAJA1 DNAJA2 DNAJB1 DNAJB4 DNAJC12 DOCK10 DOK3 DOP1B DPF1 DRC10 DTX4 DUSP22 EBF1 EBI3 EDEM1 EDRF1 EEF2K EFCAB12 EIF2AK4 EIF4A3 ELAPOR2 ELL2 ELL3 ELMO1 ELP6 EML4 ENPP3 ENTPD7 EPB41L4B EPS15 ESRRA EVI2A FAM107B FAM111A FAM135A FAM167A FAR2 FARSA FAS FBLN5 FBXO15 FBXW9 FCGR2B FCGR2C FDFT1 FDXR FGD3 FGFR1OP2 FHOD3 FLVCR1 FMNL3 FNBP1 FOXP1 FRZB FUCA1 FXYD5 FYTTD1 FZD2 GASK1B GCHFR GCSAM GFI1 GFOD1 GLB1L2 GLCCI1 GLG1 GLIPR1 GNA15 GNAZ GNB5 GNG7 GNGT2 GPATCH2 GPER1 GPM6A GRINA GRK2 GTPBP3 GYPC H1-10 H2AC6 HBP1 HCK HDGFL3 HEATR3 HHEX HILPDA HIP1R HIVEP1 HLA-A HLA-B HLA-C HLA-DMA HLA-DMB HLA-DOA HLA-DPA1 HLA-DPB1 HLA-DQA1 HLA-DQB1 HLA-DRA HLA-DRB1 HLA-DRB4 HLA-DRB5 HLA-E HLA-F HLA-G HLTF HMCES HMGCS1 HPSE HRK HSD17B7 HSP90B1 HSPA14 HSPA4L HSPA5 HSPB1 HVCN1 HYOU1 IAH1 ICAM1 ICAM2 ID1 ID3 ID4 IER2 IER5 IFI16 IFIH1 IFITM1 IGF2R IGLL1 IKBKE IKZF1 IL16 IL2RG IL4R IL6ST IL7R ING3 ING4 ING5 INPP5D INPP5F IP6K2 IQGAP2 IQSEC1 IRAK2 IRAK3 IRF2BP2 IRF2BPL IRF4 IRF8 ISG20 JADE3 JAK2 JAK3 KANK1 KCNA3 KCNH2 KCNJ1 KCNMB4 KCNN3 KCNN4 KDM3A KIAA0040 KIAA0586 KIAA1549L KIZ KLHL14 KLHL24 KLHL42 KLRC2 KLRC3 KLRC4 KLRK1 KMO KPNA1 KPNB1 KREMEN2 KYAT1 KYAT3 LACTB LANCL2 LAT2 LCP1 LDLRAD4 LGALS3 LIMA1 LMBR1 LOXL2 LRP4 LRP8 LRRC32 LRRFIP1 LRRK1 LSG1 LSS LTA4H LUC7L2 LY9 LYAR LZIC MAFF MALL MALT1 MAN1A1 MAN1A2 MAN2B1 MAP3K14 MAP3K20 MAP9 MAPRE2 MAST2 MBNL2 MBP MCM7 MCOLN2 MED13L METTL21A MGARP MICAL2 MLLT11 MLLT3 MMD MME MOB3A MOCS2 MPC1 MPV17L2 MRPL34 MRPL39 MRPS26 MT1H MT1X MT2A MTCL1 MTHFS MTMR1 MTMR10 MTMR4 MXI1 MYBL1 MYLIP MYLK MYO1C NAA16 NAA35 NAAA NAPG NARF NBEA NBN NBR1 NCOA7 NDUFC1 NDUFV2 NEBL NECAP2 NEDD9 NEIL2 NEK3 NFATC1 NFATC2 NFE2L3 NFKB2 NFKBIB NFKBIE NLRC3 NLRP11 NLRP7 NMRK1 NOL6 NOTCH2 NPL NREP NTN3 NUBP1 NUCKS1 NUDT4 NUP153 NUP88 OAS1 OAS2 OGA OLFML2A OSBPL3 P4HA1 PAIP2 PAIP2B PAN2 PAPSS1 PAQR8 PARP14 PARS2 PASK PBX4 PBXIP1 PCBP2 PCBP3 PCDH9 PCIF1 PCLAF PCMTD1 PDCD4 PDE4DIP PDE7A PDE9A PDIA5 PDIA6 PDLIM3 PDZRN4 PEA15 PECAM1 PEF1 PEMT PFKFB3 PFKFB4 PHF19 PI4KB PIK3C2B PIK3CD PIM2 PIP5K1A PJVK PLAC8 PLCB1 PLCG2 PLD4 PLEK PLEKHA2 PLEKHA8 PLEKHO1 PLOD3 PNMA6A PNOC PNPLA8 POGK POLD4 POLR1B POLR1F PPIF PPM1A PPP1R16A PPP1R18 PPP1R9B PPP2R5A PPP2R5C PPP3CA PREX1 PRKACB PRKCE PRMT6 PRPF39 PSAP PSEN2 PSMC3IP PSPC1 PTBP1 PTGER4 PTP4A3 PTPN18 PTPN22 PTPN3 PTPRC PTPRE PTPRO PTRH1 PUS7 RAB27A RAB29 RABEP1 RABGAP1 RALB RALGPS2 RAPGEF1 RASA4 RASGRP3 RASSF2 RASSF5 RASSF6 RBFOX2 RBIS RBM33 RBM47 RBM5 RCL1 RDM1 RDX RELB RELN RETREG1 RFC1 RFFL RFTN1 RFX5 RGPD1 RGS10 RGS18 RGS3 RHBDD1 RHBDD2 RHOH RILPL2 RNASET2 RND1 RNF115 RNF126 RP9 RPL37 RPP30 RPP40 RPRML RPS6KA1 RRAS2 RRP36 RUNX3 S100Z SALL2 SAMD13 SATB1 SBDS SCAF11 SCARB1 SCYL1 SEC14L1 SEC61A2 SEPTIN11 SERPINI1 SERTAD4 SFT2D1 SGK1 SH3BP5 SH3PXD2A SHQ1 SIM1 SIPA1L1 SIPA1L2 SLAIN1 SLAIN2 SLAMF6 SLC16A9 SLC18B1 SLC1A4 SLC23A2 SLC25A13 SLC25A30 SLC25A46 SLC26A2 SLC2A13 SLC35E3 SLC39A11 SLC44A1 SLC52A2 SLC71A2 SLC7A11 SMAD1 SMPD3 SNTA1 SNTB1 SNX29 SNX8 SOBP SORBS1 SOX11 SP140 SPATA13 SPATA2 SPC24 SPG11 SPIB SPINK2 SPIRE1 SPNS1 SPP1 SQLE SQSTM1 SRP72 SRRM1 SRRT SRSF2 SSH2 ST3GAL5 ST6GALNAC4 STAM2 STAP1 STAT2 STAT6 STRBP STX4 STXBP6 SUB1 SURF2 SUSD3 SVIP SYNCRIP SYNE3 SYNGR2 SYNGR3 SYNPO SYT11 SYTL2 TAF5L TAGAP TAP1 TAP2 TAPBP TAPBPL TBC1D1 TBC1D10C TBC1D22B TBCK TBL1X TCF7 TCTN1 TELO2 TESC TFCP2 TFDP1 TFDP2 TFEB TIAM1 TICAM2 TIMP2 TLE3 TLR1 TLR7 TMED3 TMEM107 TMEM156 TMEM170B TMEM201 TMEM71 TMT1A TNFAIP3 TNFRSF18 TNFSF4 TOMM40 TOP1MT TP53INP1 TPD52 TRANK1 TRIB2 TRIM22 TRIM26 TRIM38 TRIO TROAP TRPC6 TRUB1 TSC22D3 TSPAN11 TSPAN33 TSR3 TTC27 TTC7A TUBGCP3 TWSG1 TXNDC5 TXNIP TYK2 UBAC1 UBALD2 UBAP2L UBE2A UBE2H UBE2J1 UBE3C UBR5 UBTF UNC119 UNC13C UNKL USP9Y UTP15 VASH2 VASP VAV2 VEGFA VGLL4 VLDLR VOPP1 VPREB3 VRK1 VWA8 WASF3 WDR1 WNT5A WNT5B XKRX XPO5 XXYLT1 YPEL1 YPEL3 ZBTB18 ZBTB26 ZC3H11A ZC3H7A ZEB1 ZFAND4 ZFAT ZFHX3 ZFX ZNF254 ZNF292 ZNF385B ZNF385C ZNF652 ZNF672 ZNF775 ZNF84
Column: 1478-811X-10-43-S4.xls-Tabelle1-GenSymbols
Caption: 1 and Additional file 2: Table S1, Additional file 3: Table S2, Additional file **4**  Additional file 4Table S3. Genes affected by CD40L treatment  Click here for file

Paper: PMC3566944 (part 1 of 2)
